Paper: PMC6625187
Gene lists read by software from the paper's tables and supplementary files (Rummagene). Names were converted to human gene symbols, whatever the organism studied; row order is not kept.

Column: mmr-20-02-0939.nxml--A_Downregulated
Caption: microarray results revealed the top ten differentially expressed lncRNAs and mRNAs (Tables III and **IV**)  Top 10 downregulated and upregulated mRNAs of hDFCs compared with hPDLCsmRNAKRT5SOX11LRP1BSLC7A3CTAG2SLITRK6SPATA22SHISA2LAMP3MMP13B, UpregulatedRPTNPSG2ADRA2ASOSTFLGKCNB1SLC14A1MFAP5PSG5PSG7
Genes (20): SLC14A1 MFAP5 PSG7 SOX11 SHISA2 CTAG2 KRT5 ADRA2A MMP13 PSG5 LRP1B PSG2 KCNB1 SLITRK6 SOST SLC7A3 SPATA22 LAMP3 FLG RPTN
